Source: Rummagene, which extracts columns of genes from supplementary tables. Genes are given as human symbols even where the study used another organism, and not in the table's order.

Genes (12): MT-ATP8, MT-ND6, MT-ND1, MT-ND5, MT-ATP6, MT-CO3, MT-CO1, MT-ND2, MT-ND3, MT-CYB, MT-ND4, MT-CO2
Column: MEC-30-2087-s001.docx-4-Gene
Caption: comprised 81 ingroup taxa (57 S. trivirgatus sensu lato and 24 S. guttula; Table **S1**)  Supplementary Material  Click here for additional data file

Genes (12): MT-ND3, MT-ATP6, MT-CO1, MT-ATP8, MT-ND6, MT-CO3, MT-ND5, MT-ND4L, MT-CO2, MT-ND1, MT-ND2, MT-ND4
Column: MEC-30-2087-s001.docx-5-Model
Caption: comprised 81 ingroup taxa (57 S. trivirgatus sensu lato and 24 S. guttula; Table **S1**)  Supplementary Material  Click here for additional data file

Genes (12): MT-ND5, MT-ND4, MT-ATP8, MT-ND4L, MT-CYB, MT-ND6, MT-ND3, MT-CO1, MT-ND1, MT-ND2, MT-CO3, MT-CO2
Column: MEC-30-2087-s001.docx-6-ATP6; MEC-30-2087-s001.docx-6-ATP6_1; MEC-30-2087-s001.docx-6-ATP6_7
Caption: comprised 81 ingroup taxa (57 S. trivirgatus sensu lato and 24 S. guttula; Table **S1**)  Supplementary Material  Click here for additional data file

Paper: PMC8252742
